Paper: PMC6310928
Source: Rummagene, which extracts columns of genes from supplementary tables. Genes are given as human symbols even where the study used another organism, and not in the table's order.

Column: 13046_2018_1002_MOESM1_ESM.xlsx-Table_S1-Unnamed_1
Caption: immune-associated gene sets which represented diverse immune cell types, functions, and pathways (Additional file **1**)  Table S1. The 29 immune signatures represented by 29 different gene sets. (XLSX 41 kb)
Genes (5): CD274 NECTIN3 VSIR LGALS9 PDCD1LG2

Column: 13046_2018_1002_MOESM1_ESM.xlsx-Table_S1-Unnamed_2
Genes (11): SLAMF1 TNFSF15 CD70 TNFSF14 ICOSLG TNFSF18 TNFSF8 TNFSF4 CD58 TNFSF9 CD40

Column: 13046_2018_1002_MOESM1_ESM.xlsx-Table_S1-Unnamed_3
Genes (10): CD79A BTLA BLK BACH2 FCRL1 FCRL3 CD79B BANK1 RALGPS2 HVCN1

Column: 13046_2018_1002_MOESM1_ESM.xlsx-Table_S1-Unnamed_4
Genes (259): IFNA2 CXCL16 TNFRSF10C TNFRSF17 IFNB1 IL11 TGFBR2 CCR6 CXCR1 IL13 TGFB2 IL36A TNFSF15 IFNG IL24 TNFSF12 IL3RA IFNA7 IL1RAPL2 TNFAIP1 CSF3 IL22 BMP15 IL6ST IL10RA EPOR CXCL14 CXCL5 IL16 CCL24 CSF2 CCL14 IL13RA1 CCL4 NOCT CXCL17 TGFBR3 IL1RN CCL20 CCL11 ILDR1 CXCL8 CCL25 IFNLR1 CXCR5 TNFSF4 IL18RAP CCL3L3 IL17F IFNA8 IL12RB2 IL17C CCL5 IL2 IFNGR2 CSF2RA CXCL9 CCL13 IL21 IL17RE TIPE1 IL9 CCL27 CXCL1 IL20RB IL36B CCL8 TNFRSF25 TNFSF13 IFNAR1 IL17RD TNFRSF1B TIPE2 IL36R CXCL3 BMP10 IFNA10 IL18BP IL27RA IFNGR1 IL37 IFNK IL17D TNFAIP6 IL4I1 CSF1 IL31RA TNFAIP3 BMP8A TNFSF8 BMPER CCL19 CXCR4 HACL2 CSF2RB TNFRSF18 IL26 CSF1R IL10RB CCL2 IL21R XCL2 IFNL3 CXCL11 BMP7 CCL28 TNFRSF19 TGFB1I1 CCL16 IL12B IFNA14 IL5 TNFAIP2 IL4 TGFBI CCL3 IL33R BMP2K CCR9 IL1B BMP5 IL1R1 ILK IFNW1 IFNAR2 TNFRSF13C CX3CR1 TNFSF14 CCR5 TGFB1 IFNA17 CCL15 TGFA BMP1 CX3CL1 CCR8 ILF3 BMPR1A IL23R BMP2 IL20RA TNFRSF10D TNFRSF9 IL17RC CXCR6 IL27 IL25 IL17RA CXCL12 TPO TNFSF10 IFNA16 CXCL13 IFNA6 IL22RA1 CCL22 TNFRSF1A CCL17 TNFSF11 IL19 TNFRSF10B IL15RA IL11RA EPO TGFBRAP1 IL36G IL20 IL6R CSF3R CCR1 IL17RB BMPR1B IFNL1 IL12RB1 TNFSF12-TNFSF13 IL38 IL1A IL31 IFNA5 CCL26 IL7R CCR2 TGFBR1 TNFSF9 IFNA1 BMP8B IL4R TNFSF13B TNFAIP8 CCL7 IFNE CXCR2 CCL3L1 ILKAP IL36RN ILF2 IL15 IL32 BMP4 IL2RB IL13RA2 IL7 CXCR3 CCRL2 TNFRSF8 IL1R2 TNFSF18 TNFRSF11B TGFB3 TNFRSF12A CCL23 TNF CCL21 CCR3 CCR4 BMP6 CXCL10 IL6 IL34 TNFRSF4 CXCL2 IL3 IL18R1 TNFRSF13B CCL18 TNFRSF21 TNFRSF11A IL9R IFNL2 CCL1 IFNA4 CCR10 IL17REL ILDR2 IL33 IL17B IFNA21 TIPE3 IL5RA IL2RG TNFRSF10A IL1RAP IL12A IL22RA2 CCR7 IL23A IFNA13 TNFRSF14 BMPR2 CCL4L1 IL17A CXCL6 IL1RAPL1 XCL1 IL10 BMP3 TNFRSF6B IL18 IL2RA

Column: 13046_2018_1002_MOESM1_ESM.xlsx-Table_S1-Unnamed_6
Genes (47): NRP1 LAG3 CD200R1 CD200 TMIGD2 TNFRSF14 TNFSF9 CD80 CTLA4 TNFSF4 VSIR CD40LG BTLA PDCD1 IDO1 TIGIT CD28 ICOSLG CD44 TNFSF14 KIR3DL1 CD86 TNFRSF9 CD48 TNFRSF18 CD274 CD276 TNFSF18 CD27 ADORA2A LGALS9 TNFRSF8 HHLA2 CD160 VTCN1 TNFRSF4 CD40 LAIR1 TNFSF15 ICOS CD70 TNFRSF25 PDCD1LG2 IDO2 CD244 HAVCR2 BTNL2

Column: 13046_2018_1002_MOESM1_ESM.xlsx-Table_S1-Unnamed_9
Genes (20): HLA-DQB1 HLA-A HLA-F HFE HLA-DRA HLA-G HLA-DMA HLA-DOA HLA-DRB5 HLA-DQB2 HLA-DRB1 HLA-DQA1 HLA-B HLA-DQA2 HLA-DPB1 HLA-DPA1 HLA-C HLA-E HLA-DOB HLA-DMB

Column: 13046_2018_1002_MOESM1_ESM.xlsx-Table_S1-Unnamed_11
Genes (15): STAT1 IRF1 IL12B GNLY TBX21 CXCL13 IFNG CXCL9 IL12A CXCL10 CCL5 CD19 GZMB CD8B PRF1

Column: 13046_2018_1002_MOESM1_ESM.xlsx-Table_S1-Unnamed_12
Genes (9): GPNMB CD68 LGMN MMP9 TM4SF19 FUCA1 CYBB HS3ST2 CLEC5A

Column: 13046_2018_1002_MOESM1_ESM.xlsx-Table_S1-Unnamed_15
Genes (9): KDM6B NLRP12 HSD17B11 EVI2B MEGF9 PADI4 MNDA SELL TRANK1

Column: 13046_2018_1002_MOESM1_ESM.xlsx-Table_S1-Unnamed_17
Genes (40): PLAT OAS1 MX1 IFITM3 CD14 ICAM1 SCARB1 IL33 NOX1 IFIT1 CD44 ANXA1 PLAUR TIRAP CD276 ITGA2 PLA2G2D IL1RN IFIT2 LGMN TLR2 BLNK MX2 CXCL9 PLA2G2A TNFRSF12A BST2 RETNLB PTGES OAS3 CCND1 PPARG OAS2 ISG15 IFIT3 HMOX1 REL AIM2 MMP7 CXCL10

Column: 13046_2018_1002_MOESM1_ESM.xlsx-Table_S1-Unnamed_18
Genes (10): CLEC4C PTCRA IRF8 GZMB CXCR3 IL3RA IRF7 PLD4 LILRA4 PHEX

Column: 13046_2018_1002_MOESM1_ESM.xlsx-Table_S1-Unnamed_19
Genes (10): CD244 BTLA CD160 CTLA4 LAG3 CD274 TIGIT LAIR1 VSIR HAVCR2

Column: 13046_2018_1002_MOESM1_ESM.xlsx-Table_S1-Unnamed_20
Genes (13): TNFSF14 CD226 TNFRSF18 CD27 SLAMF1 TNFRSF4 TNFRSF9 CD2 CD28 TNFRSF8 CD40LG ICOS TNFRSF25

Column: 13046_2018_1002_MOESM1_ESM.xlsx-Table_S1-Unnamed_23
Genes (8): TBX21 CD38 IL12RB2 IFNG CTLA4 CSF2 STAT4 LTA

Column: 13046_2018_1002_MOESM1_ESM.xlsx-Table_S1-Unnamed_24
Genes (6): SMAD2 PMCH LAIR2 GATA3 CXCR6 IL26

Column: 13046_2018_1002_MOESM1_ESM.xlsx-Table_S1-Unnamed_25
Genes (119): CSF2RB CCR2 GPR18 TARP DOK2 PAX5 IL16 CD3E PTPRCAP SLAMF1 RIPOR2 CFHR1 CD28 LILRB1 STAT4 TRAF3IP3 PTPRC ITGA4 GIMAP7 PARVG CLEC2D MZB1 CD6 IL2RB CORO1A ACAP1 SASH3 ARHGAP9 CFH CCR7 GIMAP4 GZMK INPP5D MPEG1 CST7 F5 FCRL3 ICOS SLAMF6 GLYR1 MS4A1 CD52 TRAT1 PIK3CD KLRD1 CD27 KLRK1 ARHGAP30 CD86 PAG1 PRKCB PLEK CD3D THEMIS2 MFNG TBC1D10C NLRC3 XCL1 SPNS1 CD48 ITK IFFO1 NCF4 IL7R IKZF1 ITM2C CCL5 LAT TCL1A SIT1 IRF4 MS4A6A NCKAP1L FCRL5 LY9 GIMAP5 CD2 TLR1 FYB1 MAL CD247 VAMP5 CD3G IL2RG HCLS1 SH2D1A LCP2 KLHL6 TBX21 GPR171 LAX1 SELPLG SELL ARHGAP15 CD79A CD40 LCK XCL2 EVI2B GIMAP6 CD38 TNFRSF4 CD53 P2RY8 PLAC8 PRKCQ LPXN ARHGAP25 STK10 TIGIT GPSM3 CYBB SIRPG HCST IL10RA DOCK11 CD8A PVRIG DOCK2

Column: 13046_2018_1002_MOESM1_ESM.xlsx-Table_S1-Unnamed_26
Genes (70): NAB1 ETV7 TRAF3 NDFIP2 TFRC GRSF1 RRAGB ZNF282 LAPTM4B CSF2RB ACSL4 KSR1 SLC35F2 PTPRJ ZBTB38 ACP5 CD177 ANKRD10 GCNT1 TNFRSF4 LTA IL12RB2 HTATIP2 HS3ST3B1 ADPRH THADA TMEM184C NFAT5 LEPROT CHST7 BCL2L1 SSTR3 HSDL2 NFE2L3 CSF1 CTLA4 SSH1 TNFRSF18 CD274 CTSC LAYN CHRNA6 TMT1A BATF JAK1 CHST2 NETO2 ENTPD1 CCR8 ADAT2 IKZF2 CADM1 IL1R1 ICOS NPTN TMPRSS6 LIMA1 TIGIT AHCYL1 FKBP1A VDR ERI1 IL21R SOCS2 LAX1 CASP1 RNF145 LY75 MAGEH1 IL1R2

Column: 13046_2018_1002_MOESM1_ESM.xlsx-Table_S1-Unnamed_27
Genes (10): IRF7 DDX4 IFIT3 ISG20 IFIT1 MX1 MX2 TNFSF10 IFIT2 RSAD2
